Paper: PMC4709259
Gene lists read by software from the paper's tables and supplementary files (Rummagene). Names were converted to human gene symbols, whatever the organism studied; row order is not kept.

Column: mmc3.xlsx-Table_S2-Unnamed_2
Caption: of Rab1 and Rab11 displayed the largest effects on Kc167 cell size (Figure 3A; **Table S2**)  Table S2. siRNAs and dsRNAs Used, Related to Figures 2, 3, 4, and 5
Genes (10): DHDDS, FDFT1, FDPS, FNTB, PDSS1, PGGT1B, RAB11FIP1, RAB11FIP2, RAB11FIP5, RABGGTA
